Paper: PMC10192332
Gene lists read by software from the paper's tables and supplementary files (Rummagene). Names were converted to human gene symbols, whatever the organism studied; row order is not kept.

Column: 43856_2023_298_MOESM4_ESM.xlsx-Tabelle1-Variable
Caption: missing values for the features included in the model is provided in Supplementary Data **3**  Supplementary Data 3
Genes (34): STAG2, RAD21, RUNX1, ASXL1, IDH1, IKZF1, SMC1A, CUX1, JAK2, CBL, BCOR, U2AF1, SRSF2, ZRSR2, CEBPA, TET2, NRAS, TP53, KRAS, WT1, NPM1, PHF6, GATA2, BCORL1, SF3B1, KIT, PTPN11, CSF3R, IDH2, ETV6, SMC3, EZH2, DNMT3A, NOTCH1

Column: 43856_2023_298_MOESM13_ESM.xlsx-Tabelle1-Cluster_D; 43856_2023_298_MOESM10_ESM.xlsx-Tabelle1-Cluster_A; 43856_2023_298_MOESM12_ESM.xlsx-Tabelle1-Cluster_C; 43856_2023_298_MOESM8_ESM.xlsx-Tabelle1-Unnamed_1; 43856_2023_298_MOESM11_ESM.xlsx-Tabelle1-Cluster_B
Caption: Lastly for the five patients with ELN2017 adverse risk within cluster D (Supplementary Data **12**)  Supplementary Data 12
Genes (32): IDH2, EZH2, CUX1, GATA2, IKZF1, CSF3R, CEBPA, RUNX1, SMC3, TET2, ZRSR2, U2AF1, CBL, BCORL1, PHF6, PTPN11, KRAS, TP53, BCOR, SRSF2, ASXL1, NOTCH1, STAG2, NPM1, RAD21, KIT, SF3B1, SMC1A, NRAS, WT1, JAK2, IDH1

Column: 43856_2023_298_MOESM5_ESM.xlsx-Tabelle1-Unnamed_1
Caption: three-dimensional space (Fig. 2). Without any manual feature selection, 61 patient variables (Supplementary Data **4**)  Supplementary Data 4
Genes (20): PTPN11, PHF6, WT1, KRAS, SRSF2, SMC3, ZRSR2, JAK2, TET2, RUNX1, NRAS, SMC1A, KIT, NOTCH1, U2AF1, RAD21, NPM1, STAG2, TP53, SF3B1
